Gene lists read by software from the paper's tables and supplementary files (Rummagene). Names were converted to human gene symbols, whatever the organism studied; row order is not kept.

Genes (8): TYR, MLNR, ALB, FECH, ABCB11, STAT5A, ATP1A3, ATP1A1
Column: JCSM-13-3149-s001.pdf-0-ATP1A1
Caption: ginseng components and found that GRd has a protective effect against muscle atrophy ( **Figure S1**)  Table S1. Predicted binding targets of GRd by ECBSFigure S1. Ginseng‐derived components protect from TNF‐α/IFN‐γ or conditioned media‐induced muscle cell atrophy.(A, B) Differentiated C2C12 myotubes were treated with various ginseng‐derived components in the presence or absence of TNF‐α (20 ng/mL) and IFN‐γ (100 U/mL) for 24 h and stained with anti‐MHC Ab. (A) Representative images were shown. (B) Average myotube diameter was measured by ImageJ software. (C, D) Differentiated C2C12 or HSKM myotubes were treated with conditioned media obtained from CT26, LLC1, or HT29, as indicated, for 24 h and stained with anti‐MHC Ab. (C) Representative images were shown. (D) Average myotube diameter was measured by ImageJ software. The data were shown as mean ± SEM of more than 100 myotubes from 10 randomly chosen fields. One‐way ANOVA followed by Tukey's multiple comparisons were used to compare between data (*P ≤ 0.05; **P ≤ 0.01; ***P ≤ 0.001).Figure S2. GRd maintained organ weights in an aged mouse model.(A) Body weights were monitored every 7 days. The main effect of treatment, P = 0.0249; the main effect of time, P < 0.001; interaction, P < 0.001. (B) Organs, such as heart, lungs, spleen, and livers were dissected at day 36. The weights of organs were determined. The data were shown as mean ± SEM. Two‐way (A) or one‐way (B) ANOVA followed by Tukey's multiple comparisons were used to compare between data. ns, not significant; $ P ≤ 0.05, $$ P ≤ 0.01, control adult vs. control old. # P ≤ 0.05, control adult vs. old+GRd; & P < 0.05, control old vs. old+GRd.Figure S3. GRd maintained body weights and organ weights in cachexia mouse models.(A‐C) C57BL/6 mice were injected subcutaneously (s.c.) with LLC1 cells. Then, after 6 days of injection, mice were orally administrated with GRd (10 mg/kg body weight/day) or vehicle daily for 16 days. Mice without tumour inoculation were used as control health. Control (n = 6), LLC1 + vehicle (n = 6), and LLC1 + GRd 10 mg/kg (n = 6). Body weights (the main effect of treatment, P = 0.0902; the main effect of time, P < 0.001; interaction, P < 0.001) and tumour volumes (the main effect of treatment, P < 0.001; the main effect of time, P < 0.001; interaction, P < 0.001) were evaluated every 3 days (A, B). Organs, such as heart, lungs, spleen, and livers were dissected at day 21, and organ weights were determined (C). (D‐F) BALB/c mice were injected subcutaneously with CT26 cells. Then, after 6 days of injection, mice were orally administrated with GRd (10 mg/kg body weight/day) or vehicle daily for 16 days. Mice without tumour inoculation was used as control health. Control (n = 6), CT26 + vehicle (n = 6), and CT26 + GRd 10 mg/kg (n = 6). Body weights (the main effect of treatment, P = 0.0464; the main effect of time, P < 0.001; interaction, P = 0.0003) and tumour volumes (the main effect of treatment, P < 0.001; the main effe [...]

Genes (7): ABCC11, ABCC10, STAT3, ATP4A, ABCC4, CA3, AGTR1
Column: JCSM-13-3149-s001.pdf-1-Gene

Paper: PMC9745546
